Paper: PMC12583211
Gene lists read by software from the paper's tables and supplementary files (Rummagene). Names were converted to human gene symbols, whatever the organism studied; row order is not kept.

Column: Table1.xlsx-ISR-RGs-Supplementary_table1_Integrated_Stress_Response_Related_Genes
Genes (530): KIN VRK1 NPEPPS TAF1 ERCC8 ST13 HSPA6 SOD3 DDR2 SLC8A3 NUP35 FMN2 OS9 FKBP4 DDX11 PSEN1 NUP93 ABL1 ATF4 ABCC3 SERPINH1 DNMT3A HMCES NABP2 POLE3 POM121C TGFB1 SEC13 CHEK2 GSTA1 DNAJC10 GATA6 CES1 DNAJC2 CCAR2 BRD4 MEN1 SERP2 PRDX6 TGFA CDKN1A RNF169 CHD1L WDR76 HSPA14 CHD2 NRG1 FBXO31 OTUB1 AGER GSTM3 TOPORS NUP153 PMAIP1 BAG5 SDIM1 UBQLN4 SLFN11 BAG4 RBM24 HERC2 PAK1 SPINDOC CPEB2 BLVRB POLK METTL3 SETD7 ME1 CBX1 ANGPT4 AQP1 TGFB2 HSPA1B ZMAT3 CHEK1 RANBP2 PIERCE1 ADO MAFG RAD50 SLC9A1 ATF3 STUB1 AMFR SIRT7 AATF WDR4 MACROD2 GNGT1 MBTPS2 FOXO1 ERLEC1 PTPN1 TXNRD3 GGT1 GSR INTS3 DNAJC7 SPRTN CGAS BCL3 SETD1A PPP1R15A MCM9 GCLM RHBDD2 TREM2 YY1 BRSK1 VEGFA EIF2AK3 IRF7 NDC1 BARD1 SIRT4 UBE2T MCTS1 MYC NKX3-1 NUP160 TNFRSF21 FABP1 UCN3 MCM7 SQSTM1 OGG1 PRAP1 TERT RBX1 EPHA3 HERPUD2 CTLA4 YWHAE DCPH1 FANCG GNL1 SIRT1 CREB3L2 HILPDA RNF8 RLN1 EGLN1 SUSD6 MGST3 PPP4R3C SETX TFDP3 VCPIP1 SLC29A1 CLCA1 HIF1A RAE1 P4HB CASP3 UBR5 MT3 CDK3 MCM10 ATM DEDD2 FANCF MAFF CES2 CPEB1 HSPA4 HSF1 YAP1 RAD18 MASTL QRICH1 TMED2 RPA1 TAOK2 WFS1 ERN1 TLK2 RPS19BP1 NUP107 CBR3 TOP2A NUP155 FOS VASN ATR FAM162A HP1BP3 FBH1 HSPA12B DERL1 IMMP2L HSPB1 TRIP12 ZRANB3 NOTCH1 PARP16 SUV39H2 FAM111A CES4A TWIST1 IRF3 DCUN1D5 DDR1 MGST2 ZC3H12A VAPB RAD51AP1 MAPK3 ERO1A SIRT2 STC2 GPX2 MLST8 NUP50 H2AX NUP54 BAG3 RXRA UBE2B ADAM8 MMS19 NUP43 HGF PTGR1 E2F1 NUAK1 HMOX1 DDB2 BCL6 CDKN1B POLQ APBB1 CDKN2AIP CITED2 OARD1 CYBB RBPJ FANCL USP28 TOPBP1 RBBP6 MRNIP SEH1L HSPA5 PRKAA1 CRADD TP73 OPRD1 ACAA2 TP53 CREB3L1 HSPA12A XRCC5 HSPA9 MIEF1 TAF9 ACER2 SMC5 TPR MGARP CTH PARP4 RFWD3 NQO1 DYRK2 VHL CHCHD6 IKBKG CCNA2 RIF1 DERL2 NUPR2 MBTPS1 INIP MDM4 MACROD1 HIF1AN AAAS WAC TXNRD1 PHF1 RPA3 TANK TP53BP1 RORA MTREX PGD HERPUD1 NAE1 ZBTB40 EGLN3 NFE2L2 RPA2 PSME4 NABP1 HSP90AB1 NUP62 GSTA4 MAPKAPK2 RAD9A XBP1 SERPINA1 RGCC CASP9 CCDC13 GSTM5 SGK1 RNF168 AQP3 CIB1 GADD45B MICA SERP1 POLB VCP PPP4R3B STOX1 UBA1 ETAA1 TGFBR2 MAPK15 HBEGF SPIDR NEK4 HSPA8 EGLN2 CFAP410 WRN PARP1 EGR1 CBX3 CCND1 HROB DNAJB1 PHB2 GSK3B UBA7 ATF6B NFATC2 KCNK2 CBL PINK1 GSTM2 SDHD PLK3 BRIP1 DNAJB6 HSPA13 BMP7 CBS HSPA4L FBXO45 COL4A6 NUP37 CTC1 BTG2 UFL1 HUS1 NDNF RPTOR G6PD ZBTB38 MDM2 SLC8A1 SLC2A4 GCLC TIMELESS TRAIP TXN NRDE2 NIPBL DDIT3 BRCA1 NFAT5 UBE2E2 BAG2 SLF1 SMC6 FAAP20 APLF CDK5RAP3 CUL4B KCND2 NOP53 CREBZF RBBP5 GSTP1 KEAP1 HIPK2 SRC CREB3L4 ZBTB1 ATP7A ABCC4 FLYWCH1 YOD1 ZBTB4 ERMP1 EDN1 ZFP36L1 HSPA1L PCLAF NUP133 KCNMB1 ATMIN MNDA TIGAR SMARCAL1 SFRP1 APC SPATA18 USP47 TRAF6 NUP188 STK11 RPS3 EPAS1 RAD51 MRE11 ALKBH8 EIF2AK2 DERL3 USP16 XRCC3 RAD1 BAZ1B HELB ATF6 USP10 NUP205 POM121 CES3 HSPB2 LMNA DDB1 HPF1 CENPS BCL2 BNIP3L BOD1L1 TAOK1 NUP98 PRKDC HSPA2 EIF2S1 CBR1 PPP4R3A HYOU1 TLK1 KAT5 CASR PRDX1 NDRG1 SCN2A PDK3 BATF PGK1 TAOK3 PDGFB PIDD1 BAD MPL SHPRH DTL HSP90AA1 ALKBH7 DTX3L ENDOG MRPL18 CUL4A ZNF385A UBQLN1 PTGIS ASH2L HSPA1A CREB3 NCOA6 JUND WDR48 CARD16 PPARD PDK1 TBL2 TMTC4 GSTM4 SPDYA MCM8 PTGS2 LYN EPHA2 VAV3 MTOR RAD17 CFLAR ZDHHC16 PPARG HSPH1 STXBP4 ATF2 SUV39H1 MAPK1 SLF2 ALDH3A1 CBX5 PAXX FGF13 TTC5 MORC2 PRKCE IRAK1 BRAT1 BLM KCNK3 BNIP3 STC1 XIAP GPX3 NUP88 NUP214 CCNK NPAS2 SAMHD1 BAG1 NUP85 NUP210 FOXP1 BABAM2 CRYAB CASP2 AK4

Column: Table4.xlsx-Supplementary_table3-Unnamed_5
Genes (715): CHRNA7 FAM90A19 DRD3 CTNNB1 PXDC1 DRD2 KRABD5 DEPDC1 RNF6 SLC2A4 MBTD1 MT-ND4 COL5A2 FAM216B GABRA1 KRABD3 PTPN12 RABL3 GABRA2 GRIP2 FAM110C SLC2A12 DCAF17 RASSF6 KCTD9 RASA2 BOLA2 FAM185A DEPDC4 SERTAD4 CALM1 MAS1 IL34 FAM90A1 RWDD2A COL9A3 OPRD1 COL12A1 LDLRAD1 CDC42 KCNA10 FAM124A MMP27 E2F5 COL13A1 FAM13C FAM9B C2CD3 FAM161A COL4A5 GJA3 PRKCZ STAT3 PRKAR2A RUMY2 DENND2C SOX11 PPP4R4 MT-ND2 IQCK FAM240C CCNK CCNE1 PPP4R3A PTPN4 SKIDA1 COL4A1 RASSF2 ACHE SLC2A10 MYB FAM90A18 MAPKBP1 IQCJ KCTD14 SOX6 STK32A FAM25A ABCG8 FRMD4A FAM161B CC2D2B SIRAL2 ARHGAP36 CCNJ CKS1B NOX5 EHD2 GABRA3 CYCS ABCC9 PITHD1 THAP1 STAT5B COL1A2 MKX FAM236C RASSF1 FAM177B CAV1 CHRNA5 ABCA13 FAM240B EIF5B PPP6R2 FRMD1 COL27A1 FAM107B GABRA4 CLRN2 UGT2B10 MLLT11 AJUBA PRELID2 MPND PDE10A IGFBP6 MIMS1 MAP7D2 RABGAP1L COL23A1 FAM149A CHRM2 RIOK2 THAP2 ERICH4 DENND2A FAM227B DCAF8 KRIT1 CHRNA4 CCND2 FAM90A11 SEC14L1 RCCD1 BCL2 FAM91A1 DYDC2 FAM236A CLDN19 ODC1 UGT2A3 TDRD1 RAF1 PPP4R1 SOX12 TEX261 NFATC4 PHTF1 FRMD7 FABP12 COMMD9 FAM237A LYPD8 NAIP FAM162B TLCD2 STAT5A NANOGP8 GTF3A IGFALS COL9A2 DCAF10 PTPN18 FAM167B IQGAP3 COL11A1 RASA4B SOX7 SOX8 FAM237B BEND5 CHRM4 DCST2 LYPD5 MAL2 ENTHD1 BTBD18 UGT2A1 COL20A1 ARHGAP39 IQCF6 TSNARE1 TLCD1 SLC2A3 IGFBP2 PPP4R3B EPS15 EIF4E1B CLDN15 KLHDC4 ATP5F1B MARVELD3 FAM151A FAM110D FAM131C ABCG4 COL6A2 DENND2D SUPT20HL1 FAM221B BAX GIPC3 FAM178B MAP9 POM121L12 SOX14 LIMD2 RNF183 ZBED8L PIH1D2 DLX1 FAM110A FAM181A IL7 PDZD9 FAM219A FAM209A PRDM11 COL28A1 IL21 FAM246B CLDN22 APOE FAM135B ULK3 MFAP4 COMMD2 ELMOD1 COL5A3 FAM228B DCAF11 SCAND1 FAM151B GIPC2 GJA5 ELMOD2 SPADH PRKACA DENND3 ERICH3 FAM193B SLC2A1 THAP10 CCNO LDLR OTUD3 DEPDC7 POR COMMD8 PTPN21 UGT2B11 FAM217B RELL1 KCNF1 BOLA3 PPP2CB FAM171A2 RASSF10 RELB SLC2A2 AHSA1 IQCF2 IQCE SOX17 SP2 COL21A1 VAV1 LITAFD PYGM VEGFB CUEDC1 ERICH2 CDC45 DCAF16 E2F4 CHRM5 PPP4R2 KCNG3 KLHDC10 SUSD2 COMMD10 SP3 BTBD9 DLX5 ULK4 NOBOX OTOL1 FAM81B SPIC CCNI CHRNB2 NRIP2 GJA10 IRF2 SP1 VPS9D1 SLC12A8 FAM199X CLDN9 CHRNB4 KCTD17 CHRM1 SUSD4 LDLRAD4 FAM229A BARX2 STK32B IRF6 SOX1 IRF1 FAM228A CCNG2 FAM135A MAP10 SOX2 ABCC8 GABRA5 R3HDM4 FAM131B FRMD5 RUNDC1 NKX3-1 ABCA10 SH2D4B FAM184A EIF4EBP3 GSR IL15 CCNE2 IRS1 COL4A6 FAM241B PRKAR1B SETD9 RASSF3 ERICH5 PYGL FAM240A SP6 KCNB2 OAZ2 HSF2BP PRKAR2B THUMPD1 CCND3 PKIB PIM1 TCF24 NHSL2 BTBD2 EIF4EBP2 COMMD7 IGFBP5 CCNI2 ABCF3 TDRD10 THAP8 STK33 CLDN14 R3HDM1 STAT1 CCNA1 FOSL2 DENND5B FAM217A FAM110B BEND6 DCAF4 ENPP5 OTUD6A MANSC4 FAM180B RASSF8 ABCC12 STAT2 MMP21 CYP3A43 PPP2CA FAM9A CDKN1B FAM246C THAP7 NHSL3 SOX18 FOSL1 PCID2 IL31 FAM133A HORMAD2 KCNV2 CHRM3 KCNG4 IQCF1 KCNA7 UGT2A2 RASAL2 PLP1 COL24A1 COL9A1 FAM227A C16orf82 CALM3 PTPN14 FRMD6 TBCCD1 RADIL APOD TDRD3 PIM2 CLDN18 FAM13A CHRNA3 FAM167A FAM204A MCL1 MTTP CAV2 FAM216A KLHDC1 FAM171B R3HDM2 MT-ND5 CHRNA2 THAP3 GSTP1 DLX6 CHRNA6 ABCF2 CREB1 SWT1 FAM174C HOXB13 PECAM1 CLDN20 FAM180A CHRNB3 TMEM219 EIF4G1 MFAP3 UBXN7 PRKCB TDRD15 FAM163B TNFSF9 SHE COL22A1 OTUD1 SOX3 PPP4C COL16A1 ABCG5 PLAC8L1 BRICD5 E2F2 SP9 BEND2 ELK1 FAM90A24 ACACB FUNDC1 FAM133B MARVELD1 COL10A1 PRKD2 KCTD5 PPP1CA ADH6 LYPD6B PPARG SPRYD3 RASA3 CLDN12 FAM186A CDCP2 REL STAT4 NR2F6 PPP6R1 RASSF4 HHIPL1 PWWP2B FAM219B RFESD ADIG SOX4 BRD2 COL6A6 FAM81A TIMCC PPARA EIF3CL CLDN23 SLC2A9 IRF3 SH2D6 COMT SLC2A5 ZHX2 BMERB1 CALM2 FAM186B PSMD9 FAM222A IL1B FAM90A13 SAYSD1 RRP12 SLC2A14 CUX1 SLC2A6 COL14A1 GHDC FAM222B RIIAD1 DLX3 STAT6 RIOK3 KRABD2 SPRYD4 LRP6 ICAM2 DRD1 ERICH1 SOX30 SH2D5 KCTD7 SUSD1 GRAMD2A DENND10 ABCA6 ZBED11 COL11A2 GSTM2 KLF14 COL1A1 PRKCG BEND3 PKIG FAM25G BEND7 BTBD19 RWDD2B MAP2 BTBD7 CLDN34 IQCF5 COL6A1 PDZD7 PTPN3 SH2D7 DENND4C LDLRAD2 GJA4 FAM209B COL8A2 FAM236B IQCC CDKN2D SIRAL1 THAP5 TLN1 CUEDC2 STK10 FAM221A E2F3 ICAM5 CDKN1C LYPD6 SLC2A7 FAM177A1 PYGB SP5 ULK2 SUSD5 PTPN20 SPC25 FAM114A2 IQGAP2 E2F7 NHSL1 PWWP2A IGFBP4 BOLA2B CDC20B CLDN8 CCNB2 NMS COL5A1 IQGAP1 LIMD1 RASA1 OAZ3 SPC24 F10 FAM229B SOX21 UGT3A1 DLX2 COL19A1 SLC2A8 FAM181B SOX9 LBHD1 SOX10 NUDCD2 MNMIP1 RUMY3 KCTD8 MAP7D3 PRKCA MT-ND6 KCTD4 C12orf57 RB1 BTBD3 YEATS2 CDH24 CCNB1 FAM9C THAP6 BARX1 KCNG1 PTPN9 FAM24A PPRC1 UGT3A2 COL6A3 ABCA9 BTBD16 MT-ND3 CCNB3 WFDC10B LRP10 THUMPD2 NKX6-3 CLDN17 KRABD1 TNFSF8 IQCF3 SOX5 DCAF15 LEMD2 MITD1 EIF4B MAP4 FAM184B SH3YL1 FAM90A17 STK36 COL3A1 KCTD18 FAM90A16 NUDCD3 LYPD2 PIM3 FAM24B FAM90A15 WFDC11 PTPN1 DYDC1 FAM234B MT-ND1 IRF7 FAM25C SUSD3 MAGIX TDRD5 IL13 SPOCD1 LRP11 PHTF2 LYPD4 FAM131A SPIB PTPN2 TOMM20L EPS8 GABRA6 PKD2 COMMD4 MARVELD2 EHD3 OAZ1 E2F6 SETD4 COMMD6 GSTM5 BIRC5 SP4 E2F8 BSDC1 DENND4B CYP20A1 COMTD1 LBHD2 IQCM BDP1 COL4A4 IRS2 FAM236D FAM246A PCNA FAM124B IQCN MEIS1 RASSF7 THAP11 IRF5 HMGCR COL4A2 IGFBP3 SLC2A11 FAM3D EIF5
